Source: Rummagene, which extracts columns of genes from supplementary tables. Genes are given as human symbols even where the study used another organism, and not in the table's order.

Genes (27): COL5A2, JAG1, FSTL1, VEGFA, PF4, PDGFA, OLR1, S100A4, LPL, PTK2, TNFRSF21, THBD, LRPAP1, ITGAV, APP, VAV2, CCND2, JAG2, VCAN, CXCL6, TIMP1, NRP1, SLCO2A1, FGFR1, VTN, PGLYRP1, SPP1
Column: 41467_2024_52122_MOESM4_ESM.xlsx-Figure_2d-gene_label

Genes (884): PSME1, DCAF10, TMBIM6, HOMER1, GCKR, YRDC, EIF4E3, RSAD2, MAP4K1, IRF9, PTK2, LPIN2, CXCR4, ACP2, CHPF, SMOX, ALG1, PRELID3B, ALAS2, TOR1B, CES1, UROD, CD86, HLA-DRB1, OAS2, PRDX2, CLN6, ZNFX1, AP4B1, NLRC5, PDGFA, PLAT, GABARAPL1, RBM5, GPC3, INHBA, USP12, VCAN, GATA1, DPYSL2, SDC2, HMMR, MPI, ACKR1, NOD1, CBR1, AQP3, ACSL6, TLR8, GBP2, SLC11A2, AMMECR1, HERC6, ALAD, PIGQ, RNF213, PTCH1, UBAC1, NSDHL, GYPC, NAP1L2, ARL4A, AKR1C3, EPHX1, UPP1, DHRS1, E2F2, PRPS1, PAM, NOL3, BTG2, DUSP6, SLC7A11, MAOA, JAG1, B3GAT1, LDB1, FBXO34, EVI5, SLC25A38, CLIC2, ME1, MMD, ATOH8, FBXO4, PROS1, HSPA5, ACO2, TALDO1, RHAG, SSPN, RANBP10, RIGI, XCL1, STMN1, FCGR1A, ABCC3, CIRSR, TAP1, EPB41L3, CCRL2, GMPPA, PCSK1N, CTNS, TPBG, ERMAP, LCP1, MCCC2, BPNT1, CCL25, JUP, CDA, MDH2, EPOR, CHST2, IFI30, LRPAP1, IL4R, PYCR1, FBLN1, ADAM17, HBEGF, GNG11, CIITA, GPR18, VTN, PTCD2, RBP4, TGFB2, MTHFD1, PRDM1, PGK1, PSMD9, PPARD, TSPO2, CYP2J2, SAR1B, MT2A, HKDC1, DNMBP, BLVRA, NT5E, HTRA2, PLVAP, RASA1, TFF3, FBXO9, POR, HACL1, GOT1, APOL6, IL10RA, PROCR, MARCHF1, VNN1, QSOX1, ARL2BP, GPC1, TPH1, XAF1, RAD23A, SAMHD1, STAT3, MAN1A1, NFKB1, MFHAS1, ARHGEF12, ABCC2, PFKFB1, HBB, CASP8, TENT5C, TRAK2, NASP, POLR3K, NIN, TCEA1, GZMA, OASL, BPHL, BTG1, STAT2, COL5A2, GMPS, RRAGD, GFUS, RNF31, MOCOS, BST2, CELSR1, GPC4, S100A4, CCDC28A, RIPK1, DCUN1D1, TMEM176B, G6PD, MYL4, HLA-B, TLE3, NFE2, PSMB9, IL1R1, COMT, EPSTI1, SOCS1, PF4, ZNF292, CCL2, JAG2, GUCY1A1, OGFR, IRS2, SLC2A1, MYD88, TRAF1, PECAM1, CACNA1H, KLRK1, TGFBI, SHMT2, ATP6V0A1, RAP1GAP, ITGA2, PDLIM5, CASP1, RABGAP1L, AKR1A1, MPP1, CD47, TSPAN5, PML, C1R, GMPPB, TDRD7, PDCD1LG2, DCXR, TXN, IL1B, SELP, PAPSS2, PLA2G4A, VEGFA, CAB39L, TNFRSF1B, LCP2, HSD17B2, SPRY2, CSF2RA, DSC2, B4GALT1, CASP3, PSME2, IFITM1, GLRX5, ELOVL5, SPP1, HLA-DQA1, FN3K, SLC6A9, AQP9, KARS1, CDR2, NMI, RTP4, MTHFD2, SLC12A4, CHPF2, NEK7, HLA-DMA, ALAS1, TRIM21, UGP2, IRF4, KIF5C, VLDLR, PTGES3, SLC22A1, ABCG2, SLIT1, PNP, NRP1, ST6GAL1, GPNMB, CASP4, VAV2, EGLN3, PTPN2, F13A1, AGL, H4C3, SEMA3B, BSG, RNF123, ETV1, CDK1, KIF2A, GUSB, DEPDC1, GNPDA1, KDELR3, CXCL10, SAMD9, MVB12A, PIM1, GADD45G, PNPT1, EPHB2, TRIM10, CROT, VWA5A, CYP2S1, CHST12, SLC1A5, ACSM1, TNFAIP3, IFI44L, PTGS2, SIDT2, FBP1, AUTS2, VEZF1, TRIM5, FOXJ2, YPEL5, AURKA, PLAU, UROS, ETV5, FBXO7, TSPAN7, VAMP8, ENG, CD38, ETS1, SDC1, PSMA2, CCSER2, HMOX1, SPPL2A, CLDN9, LPL, GLI1, TAPBP, PICALM, GCLC, HAX1, TFRC, ACP5, USP15, SELENBP1, SOCS3, MERTK, NPC1, SPON1, IRF7, KLF1, MX1, ALDH1A2, EMP1, PARP9, NDRG2, NINJ1, CSF2RB, HDAC9, AHCY, FGF9, H1-0, HK2, RBM4, UGDH, SLC46A3, PHKA2, TNFAIP6, SECTM1, TLE1, MMP9, CTH, MPZL2, CA1, DDX60, C3AR1, IRF1, RIOK3, CYB5A, FSTL1, ANG, SLC10A3, VCAM1, MAP3K1, KLF3, SERPINE1, SLC37A4, TFDP2, PTGES, CDK5R1, COG2, UPB1, RHD, ALDH7A1, CNDP2, ADGRA2, HES6, ITIH1, ARPP19, ITGB7, LY6E, GSR, PSMA3, HLA-G, IER3, PTBP2, CYP4F2, ADIPOR1, TNFSF10, KLF4, TRAFD1, PGM2, PMM1, RBCK1, PGLS, IFNAR2, COPB2, LMO2, CITED2, UBA7, WNT7A, CFH, SRD5A3, EIF2AK1, ATG10, LRP10, IRF2, HBZ, TPST1, ATP2A2, MKRN1, STRN, BPGM, ANKZF1, ACOX1, FPR1, SCN1B, HMBS, SLCO2A1, P4HA1, IFI27, TMEM97, CTSE, L1CAM, PPP2CB, CDKN1A, AVL9, ABHD6, TSPAN13, RHCE, NFE2L1, SLC6A8, RARS1, TRIB2, DDAH2, P4HA2, CMKLR1, PARP14, CDC27, ELL2, ABCB1, ARG2, OPTN, SPINT2, B4GALT2, RETSAT, RIPK2, CENPA, SDCCAG8, HEBP1, PPP1R15A, PYGL, ALDOA, THBD, HDLBP, ABCD2, PELI1, RETN, GOT2, ERO1A, GPRC5B, SAMD9L, DCAF11, GLCE, ST3GAL5, TRIM25, TRIM14, SPTA1, XK, GDE1, KYNU, TGFA, NMT1, NANP, BTRC, ECH1, AK4, MARK3, ETFDH, OSBP2, LEAP2, NUB1, PKP2, BMP2, BANK1, CCL5, GSS, SELL, WDR33, SPAG4, ZNF639, TENT5A, CPOX, DAAM1, TMEM176A, FGFR1, RCL1, HAGH, APOE, SLC35B1, ITGB2, MXI1, NARF, HIF1A, GAPVD1, CD74, PDK4, OLR1, TRIM58, CDADC1, WARS1, MX2, AMOT, BIRC3, DPYSL4, PGRMC1, CSAD, FECH, C1S, ARG1, BCAT1, ZNF277, GMPR, HEY1, PTPN1, PYGB, GALE, TPI1, PDZK1IP1, AGRN, RTN1, HPRT1, IL13RA1, GCH1, CCND3, TMEM158, SLC4A1, LAP3, BATF2, IGFBP3, MPP2, PTGR1, BMP2K, MAP7, CYFIP2, IDO1, PDK3, SYNJ1, ICAM1, FAM162A, GYPB, NFS1, JAK2, PLEK2, ADH5, PSMB10, ECD, PPBP, HDGF, GART, HBQ1, IL7, PRKG2, SLC6A12, G0S2, IFIH1, NUP93, HELZ2, GFPT1, SLC35D1, P2RY14, PINK1, FLT4, CXCL11, IRF8, CBX8, GCNT2, APP, GNE, CLCN3, CASP6, TRIM26, TMCC2, CD69, NFKBIA, ACOX3, MARCHF2, FKBP4, GBP6, DDIT4, GSTO1, IL7R, CD44, B3GAT3, EPHA2, CTSS, B4GALT4, GYS1, CAT, SLAMF7, LAPTM5, OAS1, ADGRG1, VAMP5, XPO7, LCAT, ALDH2, XYLT2, ATG4A, ISG15, GALK1, SSR3, GCLM, ANK1, ACP1, MVP, IDH1, TNRC6B, FUCA1, TMEM9B, HBD, TXNIP, FAS, GSTM4, GYPE, LGALS3BP, PKM, MED24, PTS, LDHA, PAXIP1, CDO1, SLC16A3, LATS2, PPOX, SLC25A28, CXCL6, ACHE, GLRX, ACE, PFKP, OPHN1, DHRS7, MOV10, TIMP1, LPAR6, PLSCR1, OAS3, SEC14L1, PPIA, BTBD3, PLAUR, KHNYN, PLOD1, UCP2, MMP11, FUT8, SNCA, CYP27A1, DHPS, LAT2, SCG5, CYP2E1, TAL1, HLA-C, BIK, PSMC4, EPB42, MARCHF6, CAST, ADD2, KIF20A, ADORA2B, ENTPD5, IFIT3, SPTB, PARP12, MBOAT2, KCNN4, SLC30A1, SLC25A13, LY96, SDC3, IL15, ENO2, RAPGEF6, NR3C1, ETS2, CSF1, PGD, FGL2, GNMT, LONP1, TNFRSF21, DMTN, HLA-A, LAMP3, ISOC1, C3, IKZF1, CD37, PPP2R5B, SERPING1, AKT2, LDHC, ANKH, SP110, PDE4B, TMEM140, AKAP12, HSD11B1, LHPP, FOXO3, LAMP2, PLOD2, ITGAV, CD36, ACOX2, SERTAD1, FAH, MET, ADAM8, ISCA1, MDH1, IFITM2, TOP1, PC, SAP30, SLC22A4, CBR4, GYPA, IGFBP4, CD274, ALDH6A1, CAPN5, IL15RA, CMTR1, TNFAIP2, ME2, NCOA7, STAT4, BNIP3L, FCER1G, CMPK2, ID2, TFPI, USP18, AGPAT4, SDHC, KDM7A, IFI44, EREG, CA2, KEL, PGLYRP1, SOD1, TNS1, IL2RG, CNP, ESR1, DLD, DHX58, TKFC, ALDH9A1, DCBLD2, ENDOD1, ARID5B, TKTL1, KAT2B, MINPP1, IFI35, GALNT3, NCOA4, IRF5, ZBP1, SDCBP, NRCAM, MARCHF8, BACH1, ISG20, B2M, NAMPT, SLC25A37, RBM38, MOSPD1, IL18BP, PPFIA4, MTMR10, ADAR, CDK6, RNF19A, ST8SIA4, EIF2AK2, F2RL1, NF1, PGAM1, ASL, LYSMD2, RGS16, UBE2L6, PEMT, SLC35A3, EXT2, GALK2, AK3, NNT, ELF1, SLC6A6, IFIT1, BLVRB, PSMB8, SLPI, SATB1, CD40, CXCL9, AHSP, IFIT2, EXT1, MYH9, MAFB, TRIB1, PMM2, MGST3, IDUA, IFITM3, DOCK2, EPB41, RPE, IL2RB, NCOA3, TOR1AIP2, B4GALT7, SRI, ADD1, ENO1, CCND2, ADAMDEC1, CLEC4A, TMT1B, HTATIP2, B3GALT6, CBL, PSMB2, CASP7, STAT1, MAP2K3, GFPT2, NUDT4, NRP2, NDUFV3, CTSB, TNFRSF1A, SLC66A2, EZH1, PTPN6, NQO1, GBP4, HS2ST1
Column: 41467_2024_52122_MOESM4_ESM.xlsx-Figure_S5-gene_label

Paper: PMC11365933
